Paper: PMC12000629
Source: Rummagene, which extracts columns of genes from supplementary tables. Genes are given as human symbols even where the study used another organism, and not in the table's order.

Column: sj-pdf-1-jdr-10.1177_00220345241304756.pdf-4-Gene_name
Genes (20): SPARC, GPRC5A, AMBN, SEMA3A, GPR160, SHH, ACP5, SFRP2, CD68, GFRA3, SEMA3E, NT5E, CTSK, ELF3, DCSTAMP, APOE, LHX8, TGFB1, BRINP2, PTHLH

Column: sj-pdf-1-jdr-10.1177_00220345241304756.pdf-6-Gene_Id
Genes (50): SRCIN1, FGF18, C9, DGKI, ENAM, MAP6, NEFL, MTUS2, COL4A4, SHH, LRTM1, KCNK2, GBGT1, BTBD17, PLEKHB1, GRIA3, SLCO5A1, BICDL1, HSD17B3, SLC5A5, BCAN, HECW1, FGF3, SLCO1C1, ELMOD1, TESC, LAMB4, AMBN, GPC6, AMELX, FST, COL4A3, KCNAB3, IHO1, SLC39A8, TACR3, CILP, FGF10, ODAD2, SLC7A10, ATP2B2, PRDM6, ANGPTL7, SLC6A15, CCDC136, SVOPL, SLC26A7, SLC26A1, ASCL4, SP5

Column: sj-pdf-1-jdr-10.1177_00220345241304756.pdf-7-Gene_ID
Genes (50): LAMP3, CACNA1B, GCGR, GPAT2, MYF6, LAPTM4B, UPP2, MGAT5B, PILRA, TDRD10, TRAPPC3L, FER1L5, SCD5, RNF17, ESX1, COL2A1, BGLAP, MEI4, CPNE7, F12, SNAP25, SI, ASB2, IBSP, RD3L, DCX, CFAP100, MYBPC3, CHRNE, NRSN1, GDNF, RNASE12, DNAI1, PGLYRP2, ITGA11, GHRHR, UBE2U, CELSR3, MLANA, CMKLR2, ACTN2, TMEM252, CFAP157, XIRP1, PAH, DMP1, NCAN, NMU, CALCR, DIO2

Column: sj-xlsx-2-jdr-10.1177_00220345241304756.xlsx-Sig_genes_5_out_of_10_pipelines-gene_id; sj-xlsx-2-jdr-10.1177_00220345241304756.xlsx-Sig_genes_5_out_of_10_pipelines-gene_name
Genes (2318): SLC43A2, TMEM167B, CKS2, CPE, RAD18, CCDC92, F13A1, SPP1, ZNF326, MKX, PRC1, MELTF, GLI1, P4HA2, AURKA, NUPR1, KMT5A, MAP6, SLC30A5, UGGT2, PCDH7, MAPK8IP3, ANK2, SGPP2, SNX21, CORO1C, SVBP, PTAR1, RPN2, NR1D1, FOXE1, PITHD1, EIF4A2, ACSS3, SLC26A9, PDZK1IP1, BMP1, YARS1, NHS, PLEKHG4B, FBLN2, GRID2, ULK4, LRCH4, RTBDN, PTPN5, F8, FRAS1, GDNF, SORD, GDF6, PLCG2, RASA1, CLSTN2, MYRIP, FRMPD1, TBC1D24, NRCAM, HNRNPA1, MTHFD2, GPR4, SARDH, CPED1, RFTN2, TM6SF1, S100A5, LRRTM3, MAFB, SKA3, AQP11, PTPRB, TTYH3, FNBP1L, CCPG1, DLL4, PDPK1, SSR1, CPZ, LRRC8E, DLGAP5, ALDH7A1, GOLGA2, MIF4GD, DMWD, B4GALNT1, PTGS2, BAIAP2, LHX6, RBM48, HMOX2, KIF21A, ACY1, CLTCL1, INSC, ADRB1, SLC41A1, GTPBP1, IGF1R, GALNTL6, ID3, SLC25A28, TBC1D13, MAT2B, ENAH, GRIN2D, CDK16, CCN1, RFC4, AQP9, SLC6A4, CALB1, WDHD1, PEX1, PGAP1, RASSF5, SRM, GATD1, ADGRL4, GPR180, APEX1, DCN, GPR161, GTF2A1, CBL, L1CAM, ARHGAP21, TMEM63A, SLCO1C1, TPP1, SAMD4A, ISG15, CNRIP1, BMS1, SLC66A3, TIMP3, HYOU1, LHX8, CRACR2A, CENPN, SPI1, ADARB1, RNF139, PDZD4, HNRNPA3, PRAF2, SDF4, ACAN, NDST1, YPEL4, EMILIN1, COLGALT1, MCM7, SAMD11, KAT6B, PLA2G10, GJC2, PLEKHB1, CPM, RGS18, ZNFX1, MYOM3, WNK4, ADCYAP1R1, KCP, BCAR1, SRRT, ATG9B, GPRIN3, RIN3, ISG20, U2AF1, STARD9, CCDC106, BRINP3, STUM, POLR2L, FAM117A, MAGI1, KCNAB3, TCTA, PAPOLG, CKAP2, GALNT18, RTN4IP1, PLBD2, CADM4, HOXD3, ELF3, CEBPD, WDCP, SYNE1, GPRC5C, SLC27A2, GPHA2, RAD51AP1, MYF6, CAP2, GM2A, PDK3, NRN1, DCK, TES, SHMT2, ANKRD9, PERM1, AHCY, CFP, MEI4, CMPK2, KPNA2, ENTPD4, NCLN, ACTN3, RAB18, STARD5, CA6, KIF4A, AP1S2, NCAPH2, ALDH18A1, CTNNA2, HELLS, SP140L, PDIA5, NDUFS6, TOP2B, ZFP36L1, HELZ2, MBD2, CNDP2, TNFAIP3, ACO1, HMGB2, PRR7, STRN, IGF2, RHEB, SLC12A7, PICALM, TRPV4, GPR68, PLTP, LONRF3, CALCR, LNX2, SMOX, IGSF9, KRTCAP3, KLF16, IFNLR1, STAT1, KIF11, TCP11, MYBPC3, ARF3, TMEM39A, FOXL3, ZNF652, LIMS1, TMEM139, PDIA3, ADCY2, ME3, FANCA, BLM, KCTD17, TPRKB, PRRC2B, SLC20A1, POLD1, MATN2, NCOA5, ERCC6L2, MVB12A, CLDN20, BCL2L11, SLC27A1, INPP4A, TMED10, KREMEN2, GSN, MOSMO, REEP5, STARD3, FLI1, MAD2L1, RBMX, CCDC177, ASAP3, STAU2, ERAP1, CDIPT, LGALS1, PDILT, URI1, ASH2L, CIP2A, ANKRD6, MYO15A, ZFYVE21, GRAMD1C, AK1, AMTN, ATOSB, PCOLCE, DMP1, CD34, FCHSD2, SLC35D2, MCUB, DENND2D, ATG101, SPART, ROR2, BIN1, IFT80, CDC20B, SYNGR2, LRRC4, YIPF1, MCM5, TMEM233, FGD6, HAS3, AJAP1, SLCO5A1, SLC24A3, MAPRE2, USO1, APLP2, DTYMK, PIF1, TTC9, SEPTIN6, LEF1, FBXO34, QSOX1, CHD6, MGAT5, LRRC25, CLDN7, KDELR3, TAMALIN, SACS, PPDPF, RIMS1, ORC6, PKIA, ABHD17A, MAG, OSBPL7, CETN2, PELI2, RASAL2, SVOPL, ADRA2B, COL5A1, RAD51C, CBX2, FAM114A1, TMEM184B, MAN2B1, DDX60, DDOST, AVPI1, SH3PXD2B, VPS37B, CTDP1, TLL1, KIF26A, NFKBIA, ADHFE1, CAMKV, CTSH, RAP1A, SLC35E3, CLASP1, SPTBN5, SPARC, CFAP298, IFT20, PLXNA3, HSPG2, MEGF10, TNFRSF21, OBSCN, HNRNPC, ANLN, KCNC4, SLC5A1, CBLB, SASS6, PHF21A, KIF18B, DAPP1, CARNMT1, ZFPL1, PRUNE1, KHDRBS1, BMAL2, DISP1, PDXDC1, GADD45G, SELP, CRIM1, ZNF804B, HECW1, HDAC9, LUM, SESN1, SSBP1, ITGA1, RGCC, SOX5, CDR2L, LURAP1L, ITPRIP, ARFGAP3, TBXAS1, NGB, ST7, SLC46A2, GORASP1, SAMHD1, BCL2L10, SOST, ENPP1, STARD10, RRBP1, PLPP2, COL15A1, PSME2, HES7, KLHDC7A, CCDC18, HS3ST6, DBN1, INCENP, JDP2, LZTFL1, OSBPL2, SPCS2, ATF3, MIB2, SEMA6A, STEAP3, MMP23B, ADIRF, ARCN1, ESAM, CADPS2, MEX3A, CCR7, RASGEF1B, RAB7A, TBC1D1, VWA1, CENPH, KLF5, SI, CENPT, FKBP1B, CDCA7, ERRFI1, SNAPC5, NAAA, HEATR1, CCDC88C, NAB2, NALF2, ANKRD50, LRIG3, FKBP9, LMNB1, TROAP, STAC2, P3H2, SLC30A7, GDE1, MYCN, FRRS1, LHFPL7, PRKAR2B, PHEX, KIDINS220, EFEMP2, COL25A1, SYNPO, SLC26A2, SDC3, XIRP1, CHD5, ADCY8, PLK1, ARL4A, TMEM254, MFAP2, CCNB3, APOA1, MYH10, UFC1, TK1, MYO9B, GNPNAT1, CKAP2L, FAM161B, ADAM15, LRPAP1, ACTA2, PSIP1, RHOQ, AMBN, PLEKHB2, NME4, PRELP, RABAC1, LAMC2, NT5C1B, DAAM2, SPEG, SEMA3G, ADCY4, SMIM14, FRMD3, USP43, N4BP3, SLC25A32, C1QC, NLRX1, FGF10, RCC2, CEP135, PRSS35, CFH, NKD1, HNRNPDL, EPHA1, TRA2B, TMEM106A, KLHL38, ASPSCR1, CLDN11, GTSE1, PDS5B, TACC3, ELK3, KANK1, TMEM169, OLFML1, MXRA5, EMB, DENND1B, MARK4, CD68, ADAMTS3, B4GALNT4, GCGR, SLC39A4, BTBD17, SNTA1, RAB6B, LRTM1, BCKDK, MTMR10, PTPDC1, COL5A2, WDR17, TPD52L2, BHLHE40, APLNR, TMEM179B, SPRY1, PKD2L1, IL17RD, GALNT4, TFPI2, GPR155, SLC1A4, CD82, TMPRSS4, DYSF, NUF2, TUBB4B, ITGA11, FSTL3, CIMIP2B, NADK, LPAR5, PRDM6, TERT, PALM, OSTC, SCN1B, PTGR3, CCDC33, AANAT, SH3BP4, TRIP13, SMYD4, PDE8A, NATD1, PCYOX1, ISM1, KCNH6, EVPL, COLEC10, F10, RPS6KA2, MTFR2, SMPD3, RAB25, MATR3, SLC43A1, CNKSR2, PTAFR, HOMER1, ERCC6L, NINJ2, PCMTD1, SIL1, ATP6V0D2, TUBB, MDK, AMER2, PPIC, ZC3H12C, NEO1, CGREF1, ADAM17, KLHL13, ATF4, CHSY1, EXPH5, CADM1, OMG, CDCP1, CUX2, FBXO25, ARHGAP39, NAT10, FNDC10, CIAO2A, JCAD, FGFR1, PSME1, DAB2, SYT7, ATP5PO, CSF1, MAN1A1, ENTPD2, FICD, PPP1R1B, ASPG, LAMB2, MAP4K5, LIPG, PRR5L, MGAT5B, FERMT3, ARL6, TSPAN18, RD3L, DYRK1B, MRPL47, BRCA2, IHO1, ALPK1, SLC36A4, ACBD3, COL4A6, FRY, C2, LRP3, GRIP2, GMIP, OST4, XKRX, NR1H2, BAIAP2L1, ECHDC1, ASTN1, PLPPR1, ADGRD1, PREX1, CCDC136, NRL, EEPD1, PCSK2, KDELR2, RASGRP2, GRINA, SRPRA, XAF1, HEXA, MBOAT2, HIF3A, C1QA, LIX1L, PTGES, SLC35F5, PSMD7, CRISPLD2, CELA3B, HS6ST2, PLCH2, SYNGR3, EWSR1, SLC1A1, UTRN, SUFU, PGM3, HNRNPH3, GMPS, AFF2, MOB3C, GRB10, SLC18A2, LGR6, NSUN3, CERK, MTCL1, CENPA, SMC3, CITED2, GP1BA, ADAMTSL1, IL17RC, MAP1LC3B, VWF, SHH, PTGIS, LIMD2, GPM6A, LRRC49, TRERF1, HIP1, ACBD7, ATG4A, OMD, PCLAF, IGFBP6, GSC, LMNB2, GDPD1, DUSP7, CDC7, WASF1, ALDH4A1, NT5C1A, PTCH1, SRGAP2, IGSF11, MXD1, TNK2, SEMA3B, HSD11B2, IBA57, WDR91, RASGEF1A, ZNF346, SPA17, EVL, DCLK2, KCNH2, PPP1R36, PMP22, CEP70, MND1, RWDD2A, TARDBP, HDAC7, COL9A1, DUSP9, APCDD1, NECAB2, RTN4RL2, IRX3, CDC42SE2, CDK1, NGFR, TCIM, CEP55, ST3GAL1, PRODH, CD14, FBN2, KLHL4, RARRES2, TMEM98, RIPK1, GPSM2, RRAS, SFI1, KIF20A, STON1, GOLIM4, GPT, PSAT1, EML6, PSTPIP2, TPBG, CNNM4, MAP4K2, CALCOCO1, IL16, TFG, MME, MAGI3, ATL3, FBN3, SGCE, CENPS, TOR3A, SLC22A23, VCF1, BNC1, SSR3, NARF, CTSC, FHIP1B, EML2, UBR7, PDZRN4, APOBEC4, TBC1D8B, DCAF6, TMEM45A, DNAJC5G, NASP, FZD1, DAPL1, KBTBD12, SMDT1, EREG, SATB2, SIGLEC1, CXCR4, LAMC3, PLEKHG1, PTK2, PIK3IP1, PDE10A, CTSK, GSDMA, HBEGF, TNFRSF19, LRRN2, DIAPH3, CLXN, TESC, SCARA5, GPR162, GRAMD1B, RRM2, HMGN2, B3GAT3, KIT, IGFBP5, TCAIM, TNFRSF1B, PPP1R18, HAO2, RAB2A, SRCIN1, LZTS1, MMP20, SRSF1, EXOC2, ADAMTS4, FUS, FRZB, SEMA3C, TRIM65, SPATA4, NEFL, LMAN1, PODNL1, DGKA, TEK, F3, BMPR1B, NDRG1, TAMM41, KIF22, EIF4E2, BIN2, ABCA4, B3GALT4, PTTG1, GLTP, SLC35A2, KANK3, PRKD2, CPLX2, SACK1E, TACR3, MIPEP, BAALC, GGCX, CPXM1, TARS1, ANKRD13D, SLA, CAPG, ARHGEF1, FGF18, ADAM33, SNAP91, DGKQ, ADSS1, SLC1A5, SPIRE1, CMTM8, PDE6D, LGR4, CDK4, MAPKAPK2, EIF2AK3, RNASEK, CCDC85B, ATAD5, SHC1, SVEP1, PFKFB3, TKT, JAKMIP1, ITGA8, TRIB3, KIFC1, SELENOH, VASH2, BMP5, SPTBN1, MYO3B, WEE1, MSX2, BCAT1, MARVELD2, PIMREG, ITGA2B, FSCN1, COL7A1, FREM1, TMED5, WARS1, LOX, LAMA3, SLC26A7, GTPBP2, OTUD1, TMEM200B, GLB1L, SHISA4, ATG9A, RGS2, CENPF, UTP20, EBF1, IER3, NIT2, ERLEC1, ITGB2, HMMR, CCNB1, EML3, C2CD2L, MEIS3, LCAT, TTC29, YBX2, SDF2, PCOLCE2, GJA5, ETAA1, COL10A1, NET1, PLCH1, DNA2, SFMBT1, MAP3K13, SP6, PPM1J, ALDH1A2, CNTN3, NSUN6, NCAM1, ATP8B2, PDE1A, STOX1, CXCL16, MCM6, CNPY2, HOMER3, MYO10, CA2, NBEAL2, IER3IP1, PDGFRB, VWDE, SGCA, KLHL28, RELN, CCDC34, ZNF706, KLF11, BRINP2, TMEM271, OSCP1, ATP6V0E1, SMC2, DPT, ASAP1, FANCD2, CCND3, IER2, USP20, PRDM11, JUNB, MICAL2, MEDAG, GPX7, GSDME, FHL1, PLCD1, CNOT6, REXO5, MAT1A, CFAP70, MOB1B, MELK, TMEM263, SMAD1, CHRNB4, PLOD2, CDH2, DEF6, MAP2K3, SERPINF1, ANXA4, DENND2A, CENPX, LRP8, RCCD1, GJA4, SOX11, HPS1, RCSD1, ALG5, SH2D5, MYD88, PRDX4, FIGNL1, TFRC, MPZL3, SEPTIN2, PHOSPHO1, MTUS1, AARS1, LAT2, TMTC4, SMC4, COL4A3, ABCB9, ANXA6, RRM1, SNX33, ZNF385B, SMIM3, ENG, KCTD1, GRID1, MMP17, CENPM, TNFAIP1, C1QB, FSTL5, SLC25A18, MYCL, SRSF3, TSPAN14, ADAMTS19, UACA, RNF130, SLC25A29, SHANK1, SLC66A1, PDPN, COQ5, KAZALD1, TNFRSF6B, STAT4, ARHGAP19, USP2, DYRK2, GALNT5, TOGARAM1, SLC22A31, CCDC181, ADTRP, PBK, DOCK3, FAM110A, POLA2, OAF, PBX3, NT5E, DND1, SPECC1, NIBAN2, PODXL, FNIP1, GRIP1, EBF3, KIF14, ADRB2, PRR11, RNF39, MEF2C, CORT, RNF152, BCL2, CADM3, EFNB1, GRAMD2A, HM13, TFPI, RBM12B, CKMT1A, RAB1A, PLOD1, PDE9A, TAC3, B3GNT2, MAB21L1, LOXL3, ZEB1, CDC6, TIE1, KIF2C, CFAP210, COL1A2, COPE, USP53, MUSTN1, GARS1, DNAAF4, OPTN, SPATS2L, EFEMP1, SCIN, L3MBTL3, LPAR4, GAS2L2, MIS12, HNRNPD, HGD, VAV3, SPHKAP, PSMG2, KCNK2, PRKD3, DCPS, RASA3, COL14A1, TCHP, WNT7A, PLN, ADAMTS17, ALAD, B3GALNT2, SPAG9, ARPC1B, ORAI3, PIP4K2A, PROB1, GPAT2, CACNG5, SYT12, DLK1, LIG1, SHCBP1, MSMO1, NRXN1, STX5, STEAP1, QDPR, HMGN5, SLC8B1, LAMB3, CDC42EP1, CYTH1, INSYN2B, TSC22D4, GFRA3, ZNF462, NDST4, IL20RB, RUNX2, NCAPH, FZD5, RUFY4, ASCL4, DNAH5, ARL4D, MARVELD3, COMMD6, CEP290, TLN2, LGMN, CLEC11A, MCM4, ILDR2, SLC38A6, DCBLD1, BMF, LAMP3, ZNF217, COL11A2, MIA3, PRSS8, EMC3, BGLAP, DHFR, BSCL2, EDN3, TRPC6, PPP1R9A, SPCS1, COG8, CAV2, COL11A1, MED12L, VASH1, DAB2IP, INPP1, VSIG4, RUFY2, TGIF2, ANXA7, ITGB4, ADAMTS14, B4GALT2, SRP19, FRMD5, CSTA, SLC39A13, EDA2R, CLDN5, KIF25, EMP2, BMP8A, CDO1, DUSP1, MEOX2, TMED9, TRAM1, TCF7, KIN, SLITRK5, PRICKLE1, NEURL1B, ANGPTL2, DEF8, PLEKHA6, RAVER2, SLC7A9, SH2B2, ARHGEF10L, BSPRY, SLC7A10, IRF2BPL, CCDC93, SLC39A10, RNF145, SLC35H1, RGL2, DNAH2, RAB3A, UBE2C, SERPINE1, SNX8, AIF1, TRIP11, HAUS6, LYPD6, GLT8D1, RAB3IP, BGN, CLMP, UVRAG, ESPL1, BMI1, EGR1, ABR, FIRRM, ABLIM1, RASSF9, RHBDL2, EFNB3, OGFOD3, DMD, FAM43A, MYO7A, KRT18, PTH1R, BRI3, BUB1, TBL2, FZD3, LIPE, ELOVL4, SPAG5, PIK3R3, RPA3, AVIL, RAC2, TSPAN15, SMOC1, SRP54, ANGPTL4, SALL1, CERCAM, TMPRSS13, PAPLN, PCK2, CDH9, SLC17A5, SLC2A6, SLC37A2, SNRPA, PPM1K, FAM131B, NTS, GDF15, STOX2, BUB1B, SNX22, INPPL1, NCAPG, IGFBPL1, COL27A1, AFAP1L2, EDN2, FANCI, COL1A1, GAPDHS, KLF9, SLC26A1, SPINT2, SKA1, PITPNA, SERINC3, SPTAN1, MAST1, GPA33, PPFIBP1, CRIP2, MPP3, ESX1, KLF18, DEPDC1, ALCAM, KLHL21, MMP28, EPS8L1, DAGLA, PLEKHA4, MYL11, FYB2, ANKK1, PIK3C2B, OPHN1, TFAP2E, UNC80, SMIM13, SYT11, FKBP10, RICTOR, SASH1, TSC22D3, CDH20, NFATC1, S1PR1, CASZ1, PLVAP, CTSS, TP53BP2, CLSPN, SMAGP, ENC1, NCAPD3, WIF1, HNRNPL, MMP16, COPA, ATP6V1C2, B3GNT9, SFR1, EHD4, TMEM59, UBE4A, TMEM94, FAP, PLK4, CCNA2, COLEC11, SHB, ARFGAP1, ASB6, DAPK2, SORBS2, SEC61G, TMTC1, WRAP73, SEC24D, ST3GAL6, KBTBD11, CLEC19A, HDHD5, CEBPA, MIPOL1, LARP6, ADGRA1, WNT5B, MORN2, PHLDB1, MDFI, FUBP1, TMSB15C, LAMB4, SACK1D, JUND, YIF1A, ABCA12, PIP4K2C, WDR86, SIDT2, NUFIP2, AUH, LARP7, ARFIP2, CBLC, XPNPEP3, CLBA1, KRT8, PLXNB3, CA11, ENTPD7, UAP1L1, WFDC1, NRP2, IRX5, ADGRL2, CXXC4, FAM234B, DACH1, FRMD6, MAPK6, DUOX2, LRRC75B, SERPINF2, CCBE1, DUSP23, TICRR, SLC38A12, TRIP10, LBR, SLC8A3, CACNA1E, SERPINE2, FAM234A, GBE1, FUT4, DNAH1, FAM8A1, PCDH17, SRSF7, PREB, SHANK2, NTNG2, GPC3, LRP1B, LOXL4, TAOK1, CCN2, RAB11FIP4, UCK1, KLF4, COL4A4, TRHDE, BICD1, CCNF, CPNE7, SPDL1, GPX8, PIEZO1, ERICH3, DUOXA2, AQP5, SYNPO2, LYPD6B, KLHL41, BARX2, C9, MEIS2, NPR3, KCNE4, CTSB, FAM167B, HYAL1, CACNG3, ALPL, FOXM1, PDE3B, ITPRID2, CILP, HEPHL1, EMC7, CENPC, CD248, CSRP2, MYG1, PRMT1, APOLD1, CEP192, OSTF1, RGS3, TPX2, DDIT3, SORBS3, PALD1, UNC5B, CMKLR2, ZNF536, HSD17B3, RBCK1, UPK1B, TMEM100, CIB1, RNF128, SHFL, CCDC138, CHD3, BTBD3, SNX30, CAMK1G, PRRC1, FIBIN, TMEM35B, ARNT2, ECE2, MGAT4D, PTS, LRFN1, TMEM119, FNDC3B, SUSD2, SEPTIN12, PFKP, FOXC1, RUSC2, SLC25A34, PHKA1, AMPD2, APCDD1L, HJURP, SNAP25, SLC6A16, NOTUM, MINDY2, CIT, INHBA, MEGF9, PTPRU, TYMP, GPR160, FAM20C, SLC60A1, SLC38A3, OCLN, GLIS1, ABLIM3, TMEM61, PAQR5, ZNF281, COG6, TMEM171, CACNA1C, ITGA10, ACSL6, PTPRG, MOV10, OLFML2B, NR4A1, SEMA3F, PGAM5, RNF186, DGKI, EZH2, STK36, UBE2H, PRUNE2, RSPO2, HHIP, MMP9, AACS, DPYSL2, TCF7L1, SUGP2, ELMO1, RIPK3, YWHAQ, ADAMTS2, DTX3, TMEM214, TMA16, NPTN, EFNA1, ST6GAL2, GLI2, CACNA1G, PPEF1, LY96, ARHGAP45, TYROBP, TUSC3, KCNK7, TNS3, ARRDC2, CREB3, GMPPB, PLCD3, ANGPTL7, HS3ST3B1, TNFRSF11A, FST, RHOBTB3, PATZ1, KIFAP3, EHD3, BCAR3, SEMA3E, KIF15, OGDH, ATP1B3, CDC50A, SMAD6, SEC62, RHOG, GHRHR, PTPN21, DLX2, PLEK, IFI35, HMCN1, GFUS, MXD4, VASN, THTPA, FKBP5, F2RL2, IRAK1BP1, DOK2, PIK3R6, RNF180, FBXO8, OSR2, EVC, SGO1, MPPED1, GABBR1, ARL4C, SSR4, MMRN2, DPYD, ATR, CHST12, SLC46A1, BBS4, HDLBP, SRGN, SMARCAL1, SLC35F4, PRTG, GPNMB, SNX7, POLE, CPA6, FAM43B, PTPN18, DOCK2, DENND3, TMPRSS9, OGDHL, CHST11, LYPD3, SLC25A42, SMARCAD1, NEK3, NR4A2, SCEL, HOXD8, PPP1R16A, LDHD, MARS1, HEYL, TTK, PSPH, NHSL3, TSPAN7, ZC2HC1A, AXL, PDZRN3, CNTLN, UFM1, ARHGAP29, SLC7A4, STRA6, SLC4A4, UBE2M, OSTN, DENND4A, PLXDC2, AR, MASP1, PPAT, SLC7A5, MSH3, BCL7A, CTF1, PARD3B, B4GALNT3, OXSR1, EMID1, APOBEC1, EBP, RUVBL2, JCHAIN, PIK3AP1, TMEM216, CLMN, GRAP2, PTPRZ1, UBE2R2, STEEP1, RSPO3, TIPE3, GDPD2, LAMP1, STAB1, MMP19, KIF3C, CERS6, COCH, ACTL6A, TRIM2, RIPOR1, PPP1R16B, COL12A1, EDAR, KDM1A, CTSF, CSF1R, CCDC85A, CD200, ZNF469, PARD6G, NTRK2, NRBF2, TMTC3, SLC29A4, ADAMTSL3, DPP4, ERO1B, GINM1, NPC2, KDSR, ACP2, BUB3, TDRD9, MPST, PRTFDC1, SEC16B, EFHC2, CENPL, KLF13, AMIGO2, SLC9A1, WDR44, CFAP99, SLC7A11, ADGRF5, ACVRL1, AGAP3, CTHRC1, XBP1, CNN3, ISL1, SRD5A1, PDGFC, TTC39B, COL18A1, AOAH, SLC49A3, KCNN1, GPC6, SSR2, LZIC, AP3B2, AKAP5, THBS2, CAD, TMEM120B, E2F8, WNT3A, USP1, ENAM, ADIPOR1, CRMP1, PRICKLE4, ASPM, SPC25, TBKBP1, MKI67, PSME4, GNG4, MATCAP1, NCAPD2, MMRN1, HOXD9, CHEK1, CLIC3, FAM124B, POFUT1, ECM2, RND3, RHOBTB2, NDE1, PASK, PNPLA2, RNF121, NAP1L1, SLC5A5, FHDC1, KLHL5, PRKDC, HTR7, DOHH, GPR75, GNAI2, PRKAG2, EPPK1, FAM167A, PSD, KIF20B, PRKCQ, ATP1B2, XPR1, SOX15, NUCKS1, TUBD1, EDF1, INF2, B2M, GTF2H4, TRAF2, RILPL1, IBTK, NDP, FLII, TLNRD1, LTA4H, MYO3A, HTRA3, SYT6, SLC50A1, VAMP2, STON2, ARHGEF39, KATNAL1, MORN4, ZBTB8A, CD200R1, WIPI1, CORO6, TFAP2C, TYRO3, CTSA, ABI3, SLC6A15, SRMS, CMYA5, SGK3, PRKCB, BOK, ARL3, TP53INP2, RUVBL1, COPG1, TMEM116, TP53I11, ITGAV, EYA4, LAMA1, OAZ2, YIPF4, FANCB, TGM2, CLIP3, EGFL7, NCKAP1L, CXCL14, TSLIG3A, SRGAP1, GALNT6, COL22A1, RIGI, MYO18B, DIO2, ADCY7, RNPEP, FLT1, MGARP, SLITRK6, ITPR1, MLANA, FAM161A, ATP2B2, LPAR3, ZMYM3, TTC27, RHOU, ANXA1, HNRNPA2B1, SLITRK3, DKK2, MSI1, FER1L6, BCORL1, PGM2, BCAM, CCDC88A, SRA1, TTC22, SLAMF9, IRF1, ARHGEF40, ZFYVE9, TMEM39B, ANTXR1, PITPNM2, ATOX1, MMP2, MERTK, MYO1E, CCN4, ARHGAP11A, USP44, CRELD2, SNX31, KIF18A, LGALS3BP, SYBU, BNIP3L, FHIP2A, FHOD1, SLC39A8, SLC35D4, ZNF367, FOXS1, ADGRL3, NEU1, NOVA1, ANGPTL6, SLC2A10, GARNL3, RCAN1, ATCAY, RSPO4, FOSB, SINHCAF, CIRBP, AMELX, LAMA5, HLX, GABRA4, KIAA0408, S1PR2, FAS, UNC13C, WNK1, CENPK, THEMIS2, PPP1R14A, CEP152, CBARP, MIS18BP1, CLDN12, SHE, PTGER3, DOCK4, SH2D3A, DUSP15, TCEA2, CYS1, CD93, GPRC5B, DLX3, FBXO4, SSTR1, AHCYL2, EHBP1, TESK1, ACP5, CHMP4B, MXD3, SP5, PAK6, PLEKHH3, CENPE, VGLL1, NEK1, EPHA2, ZSWIM5, CA5A, SERPINH1, SCNN1A, TNS4, FURIN, LAG3, HEG1, USP49, ARSJ, NOL9, CRABP2, PDLIM1, FGF3, YIPF3, ELMOD1, LBH, BBX, FLNC, LINGO3, ERG, TMEM132E, SFRP2, ALDOC, EFCAB12, NSD2, ETNK2, TENT5A, SRPRB, SLC17A9, SLC6A9, PPP1R12B, SHROOM2, SMTNL2, SLC39A9, PLAC8, RACGAP1, SEC61A1, JAM3, OAS3, PLA2G4A, TBC1D4, SEMA5A, MEN1, SELENOW, FZD4, GALNT2, SGK1, SLC41A3, GMNN, SLC41A2, IFRD1, CENPO, AGTR1, ODAD2, PALMD, ARSI, ERI2, SPRY3, SLC39A7, GNB2, DDX18, SEC31A, MTSS2, WDR62, ATP2B1, S100A6, CDCA8, GDF11, TCN2, RORC, SERP1, SGCG, SFRP1, CFAP184, FYTTD1, CNGA4, IFT74, PRDM16, PAMR1, CCDC40, TIMM8B, CAVIN1, DKK3, CTNND1, PPA2, TGFB1, SEC24A, ZNF521, FREM3, BMP3, SLA2, CMTM3, HS3ST1, LAMB1, SOX21, POF1B, CHL1, RARG, ADGRG1, ANOS1, CRYZ, ANXA3, XPO1, SAMD10, SPARCL1, FAM171A2, CGAS, OLFML2A, LPAR1, NPY1R, ELL2, SPACA9, CLDN19, TYMS, TENM4, TRAM2, LANCL2, PRKD1, RHBDL3, SMPD1, IL2RG, ARL13B, PANX3, FEN1, ELK4, ROR1, NPFFR2, OPCML, OGFR, SLC26A11, MALL, TRIM47, ST6GALNAC2, THBS1, RNF144A, MFAP4, STMN1, RFWD3, CDKN1A, P3H1, ARHGEF4, ASPA, PALS2, C1QTNF5, SRD5A2, MIMS2, CCDC125, GALNT11, JUN, PTN, TAT, FOXI3, PTCH2, G0S2, FOXF1, APOE, ODC1, NIN, BET1, NUSAP1, LTBP1, FGF13, DDX39B, AAAS, NEK4, BOC, GPSM1, LRRC8B, STEAP2, TRAF4, FKBP11, ACTA1, RAMP2, XIRP2, TMEM123, ARHGAP44, LRRC3C, RNF26, TWNK, ALS2CL, ESYT1, GDA, SLC71A1, SLC35E4, PLPP4, ABCG4, SLC38A5, ACTN2, PATL2, GPM6B, ATP6V1G1, HIF1A, PFN1, MRC2, AMIGO3, SPTLC3, TCIRG1, SFXN1, TIMP4, NINL, KIF23, QRICH2, GNAI1, SATB1, CREB5, FOXO6, PELO, ARHGAP23, APLP1, SEMA4B, CACNA2D3, CDK6, MMEL1, ADSS2, MPPE1, TXNRD3, ITGA9, BICDL1, CDCA2, MBD3, PYCR1, REPS2, LPCAT2, IVNS1ABP, FGF9, AP5B1, PALM3, TSPEAR, LSR, NBEA, SCNN1B, PI15, SEC61B, MICALL1, SNCG, MB21D2, EPB41L5, ID4, CENPW, FZD10, EXOG, ISCU, HMGB1, ETNPPL, PTHLH, RUNX1T1, CLIP4, SELENOM, SH3BGRL, MPP2, CBX5, CAMTA2, HMGA2, FRMD4A, ARHGAP31, PCDH19, CCDC15, NFIC, TMEM106C, MAF, NOS3, ORMDL3, NTN4, LDAH, IBSP, SLC38A10, PIM2, STAP2, MCM2, POLA1, BEAN1, RAB42, IFI30, ACIN1, TOP2A, ZBTB7C, SGPL1, SLC30A4, HOPX, HVCN1, PXDC1, SEC22B, ANO9, KNL1, PLXDC1, SAR1A, UPP1, FKBP7, NDC80, SDC2, TENT5B, SP7, LGI2
